Source: Rummagene, which extracts columns of genes from supplementary tables. Genes are given as human symbols even where the study used another organism, and not in the table's order.

Genes (262): ABHD17C, ABHD3, ACVR1, ACVR1B, ADAM8, ADD3, AMFR, ANAPC10, APIP, ARHGAP18, ARL13B, ARL6IP6, ATAD2, ATF2, ATP13A3, ATRX, B3GNT2, BACC1, BCL10, BCL2L10, BLCAP, BRCA2, BRD1, BRI3, C22orf39, CALM1, CAPN7, CBFB, CCNG1, CCZ1B, CD109, CDC20, CENPK, CEP192, CEP78, CETN3, CHAMP1, CHPT1, CLDN12, CNN3, CNRIP1, COPRS, CPEB4, CTCFL, CYP4X1, DCK, DDX59, DNA2, DNAJC19, DNMT1, DNMT3B, DORIP1, DPPA3, EFR3B, EIF1, ELK3, ELK4, EPB41L5, EPSTI1, ERBIN, ESF1, ETFA, FAM135A, FAM169A, FAM76B, FAT1, FBXL20, FBXO43, FLCN, FTL, FUBP3, GAR1, GCH1, GMFB, GNAI1, GNB1, GOLM2, GSR, GUCD1, H2AC12, H2AX, H4C8, HECTD2, HELZ, HINT1, HIPK3, HMGB2, HMGXB4, HNRNPA1L3, HSPB1, HTATSF1, HTR7, IFTAP, IGF2R, IL17RD, INPP5E, INTS8, IPMK, IQGAP2, IRF8, ITGAE, ITGAV, KCNMB3, KCTD13, KIF20B, KIF3A, KLHL28, LAGE3, LAMB1, LATS1, LEF1, LIG4, LIMA1, LIN28A, LIN7C, LNPEP, LPXN, LRIG3, LRRC3B, LSM7, LTA4H, LYSMD3, MAGOH, MAP1LC3B2, MED14, MED30, MEX3D, MGST3, MINDY4B, MITD1, MOB1A, MT-ATP6, MT-ATP8, MT-CO1, MT-CO2, MT-CO3, MT-CYB, MT-ND4L, MT-ND5, MT-ND6, MTPAP, NCAPG2, NEK1, NEK7, NOP10, NPC2, NUDCD2, NUP37, OOEP, OOSP4A, OR2AG2, OTUD3, PABPC4, PARD6G, PAXIP1, PBRM1, PDE7A, PDIA5, PDK1, PER2, PFDN4, PGAM5, PHF3, PHF6, PHOSPHO2, PIM1, POC5, POM121, PPM1A, PPP1R35, PPP6C, PRDX3, PROSER1, PRR14L, PSMA2, PTTG1, PXN, QKI, RAB12, RAB33B, RABGGTB, RAP2C, RASL11A, RESF1, RMI1, RND1, RPA3, RPIA, RPL26L1, RPL30, RPLP1, RPS17, RPS19, RPS27, RPS27L, SACM1L, SAFB2, SAMD1, SAP30, SCLT1, SEC62, SEH1L, SF3B6, SKP2, SLC19A2, SLC27A6, SLC35B2, SLC39A10, SLC4A7, SLC7A9, SMAD1, SNRPF, SPCS2, SPRTN, SRRM1, STARD7, SVOPL, SYVN1, TAF4, TASOR2, TBCA, TCERG1, TENT4A, TFDP1, THOC2, THUMPD1, TIFA, TMCC1, TMEM128, TMEM200A, TMEM35B, TPP2, TPT1, TRAFD1, TRIM36, TRIM59, TRIM71, TRIM77, TRMT112, TSTD2, TUBE1, TXNDC17, UBE2T, UBE2U, UBL5, USP25, WEE2, WSCD1, WTAP, YES1, ZBTB2, ZC3H7A, ZCCHC14, ZNF280C, ZNF292, ZNF397, ZNF506, ZNF610, ZNF626, ZNF738, ZSWIM3, ZSWIM7
Column: ACEL-20-e13360-s004.xlsx-MII_markers-gene
Caption: oocytes (out of 8586 ± 435 SEM detected genes in IVM‐MIIs) (Figure 1d,e, Table **S2**)  Table S2  Click here for additional data file

Genes (16): AFDN, ARHGEF26, C12orf75, DCK, ESCO2, KAT8, KIAA1671, NNT, NOL8, PIN1, RGS18, SERF2, TLR5, TNIK, TPR, WFIKKN2
Column: ACEL-20-e13360.nxml--Gene_name
Caption: of 596 genes with altered RNA representation during ageing within the GV population and 1**2**  Top 5 genes (according to R‐value) with increased/decreased RNA representation in function of age identified within the GV/IVM‐MII population independentlyTop 5 GV upENSG00000278292UBE2Q2P1WFIKKN2LINC02022ENSG00000227240Top 5 GV downNNTDCKKAT8RGS18ARHGEF26Top 5 IVM‐MII upNOL8TNIKESCO2AFDNTPRTop 5 IVM‐MII downPIN1SERF2C12orf75TLR5KIAA1671

Genes (78): ASH1L, BAZ2B, BHLHE40, BMAL1, BNC1, CLOCK, CSRNP1, DEAF1, DNMT1, EEA1, FLI1, FOXP1, FOXQ1, GMEB1, GPBP1, GPBP1L1, GTF2I, HESX1, IKZF5, IRF1, ISL1, KLF16, LCORL, MIXL1, MTF2, MYPOP, NR5A2, PHF20, PIN1, PKNOX1, PRDM10, RLF, SAFB2, SCAND3, SNAPC4, SON, SP140, SP140L, SP6, STAT2, TCF3, TCF7, TERB1, TFAP2A, TGIF2, THRA, THRB, TTF1, XPA, YY2, ZBTB18, ZFHX3, ZIC1, ZKSCAN5, ZNF182, ZNF234, ZNF292, ZNF326, ZNF337, ZNF385D, ZNF394, ZNF410, ZNF425, ZNF43, ZNF506, ZNF526, ZNF555, ZNF567, ZNF569, ZNF580, ZNF652, ZNF765, ZNF830, ZNF841, ZNF850, ZNF888, ZSCAN2, ZSCAN26
Column: ACEL-20-e13360-s008.xlsx-MII-LinkList-top2500_TF-regulatoryGene
Caption: 2018 as potential regulators of the network. When plotting the results (Figure 3a, Table **S6**)  Table S6  Click here for additional data file

Genes (982): ABAT, ABCB7, ABCE1, ABCF1, ABCG5, ABHD17C, ABHD5, ACAD9, ACIN1, ACLY, ACOT13, ACOX3, ACOXL, ACSL4, ADAM19, ADIPOR1, ADO, ADPGK, ADSS2, AFDN, AGO1, AK2, AK9, AKAP9, AKT3, AKTIP, ALDOA, AMD1, AMMECR1L, ANKH, ANKRD20A1, ANKRD22, ANKRD49, ANKRD52, ANP32E, AP1S3, APBB2, AQR, ARFGAP3, ARFRP1, ARHGAP10, ARHGAP18, ARHGAP5, ARHGEF12, ARID4A, ARMC10, ARMH3, ARPC3, ART5, ASDURF, ASH1L, ASIC1, ASPM, ATOX1, ATP5MC3, ATP5MK, ATP5PF, ATP6V0A1, ATP6V1D, ATRX, AZIN1, B3GALNT2, B3GNT4, B4GALT4, B4GALT6, BAZ1A, BAZ1B, BAZ2B, BCAR1, BCAS2, BCAS3, BDH2, BHLHE40, BHMT2, BLTP3A, BMAL1, BMS1, BNC1, BNIP2, BOD1L1, BOLA2, BRCA2, BRCC3, BRIP1, BTG4, BUB3, C12orf75, C13orf42, C15orf40, C15orf61, C19orf18, C1S, C1orf146, C3orf52, C5, C5orf58, C5orf63, C6orf136, C8orf76, CA5B, CACNA1C, CAPN12, CARS1, CASP6, CASTOR1, CCDC126, CCDC146, CCDC174, CCDC18, CCDC186, CCDC25, CCDC27, CCDC3, CCDC59, CCDC66, CCDC73, CCDC77, CCDC82, CCDC88A, CCNB3, CCNG2, CCT4, CCT6B, CD109, CD59, CDC25A, CDC27, CDC42BPA, CDCA4, CDCA7L, CDH1, CDH13, CDH2, CDK11B, CDK15, CDKL3, CDT1, CELA2B, CELF2, CENPC, CENPE, CENPF, CENPM, CENPP, CEP152, CEP162, CEP83, CEP85L, CEP89, CFAP210, CFAP43, CFAP46, CFAP47, CFAP92, CFTR, CHAC2, CHAF1A, CHCHD6, CHD1L, CHD8, CHML, CHMP5, CHST10, CIRSR, CISD2, CKAP2, CKAP5, CKS1B, CKS2, CLCN5, CLIC4, CLIP1, CLOCK, CLSPN, CLUH, CMC2, CNGB3, CNIH4, CNTD1, CNTLN, CNTN1, CNTRL, CNTROB, COG2, COG8, COL6A3, COMMD10, COMMD6, COPS7B, COQ2, COX16, COX6C, COX7B, COX8A, COXFA4, CPEB2, CPVL, CRISPLD1, CRK, CRLS1, CSNK2A1, CSRNP1, CTNNB1, CTNNBL1, CTTNBP2NL, CUL5, CWF19L2, CYB5A, CYB5D2, CYP46A1, DBF4, DCAF5, DCTPP1, DDIT4L, DDX10, DDX18, DDX21, DDX24, DDX52, DDX60L, DEAF1, DENND10, DENND4C, DERL1, DET1, DHCR7, DHX8, DHX9, DLGAP5, DMXL2, DNAAF4, DNAJB2, DNAJC17, DNAJC24, DNAJC7, DNAJC8, DNMT1, DPY19L3, DRC10, DYNC1I2, DYNC2I1, DYNLL1, DZIP3, EBP, ECD, ECT2, EDC3, EEA1, EEF1E1, EFHC1, EHD1, EIF2AK4, EIF2B1, EIF3A, EIF4E2, EIF4G3, EIF4H, EIF5B, ELAC1, ELOC, ELOVL5, ELP1, ELP6, EMC2, EMC3, EML4, EML5, ENOX2, EOGT, EOLA2, EPB41L2, EPN2, EPS8L1, ERC1, ERGIC2, ERO1B, ESCO1, ESCO2, ESF1, ETFBKMT, ETFDH, ETFRF1, EVL, EWSR1, EXO1, EXOC4, EXT2, FAM111A, FAM193A, FAM228A, FASTKD1, FBXL12, FBXO36, FDFT1, FERRY3, FEZ2, FGD3, FHIP2A, FHIT, FKBP15, FKBP3, FLI1, FLVCR2, FNBP1, FOCAD, FOXP1, FOXQ1, FOXRED2, FRA10AC1, FSAF1, FSIP2, FSTL4, FUNDC1, GABPB2, GAD1, GALNT14, GALNT18, GALNT2, GBA2, GCC2, GDF9, GDPD4, GDPGP1, GGA3, GGACT, GGNBP2, GIGYF2, GMEB1, GNG5, GNL2, GNS, GOLGA4, GPANK1, GPATCH11, GPBP1, GPBP1L1, GPHN, GRAMD2B, GRPEL2, GTF2A2, GTF2I, GTPBP10, GVQW3, H2BK1, HAL, HAUS3, HAUS5, HAUS7, HECTD2, HECW2, HERC2, HERC6, HERPUD2, HESX1, HJURP, HK2, HMGB1, HMGCLL1, HMMR, HNRNPA2B1, HNRNPA3, HSPE1, HSPH1, HTR2A, HUWE1, IFT25, IFT52, IGSF5, IK, IKZF5, IL15RA, ILF3, INCENP, ING3, INSC, IP6K2, IPO5, IQCM, IQGAP2, IQUB, IRAG2, IRAK2, IRF1, IRF2BPL, ISL1, ITGAE, IWS1, JAG1, JARID2, JPT1, JPT2, KCNH5, KCNH8, KDELR3, KDM1A, KDM4D, KIAA0232, KIAA1549L, KIAA1671, KIF15, KIF18A, KIF20B, KIF23, KIF26B, KIF27, KIF3A, KIF4A, KIF4B, KIF5B, KLC1, KLF16, KLHDC1, KLHL7, KMT2E, KNL1, KNOP1, KRTCAP2, KTN1, LAMP3, LAMTOR5, LARP1B, LARP7, LARS1, LATS2, LCORL, LDB2, LIMA1, LMBR1L, LMOD3, LOC102724200, LOC128706666, LONRF2, LPCAT1, LPCAT4, LRP1B, LRRC69, LRRC8D, LSM6, LSM8, LTA4H, LTAP1, LYSET, MAP3K4, MAPK1IP1L, MAPKAPK2, MARK3, MATN2, MBIP, MCF2L2, MCRS1, MCUB, MDH1B, MED1, MEN1, METTL18, METTL4, MEX3C, MFAP1, MGME1, MGMT, MGST2, MIA3, MICOS10, MICU1, MICU2, MIMS2, MINDY2, MIPOL1, MIXL1, MORC2, MPHOSPH8, MRFAP1, MRPL22, MRPL32, MRPS18A, MRPS18C, MRPS21, MRPS28, MRPS35, MRS2, MSH3, MSH5, MT-ATP6, MT-CO2, MT-ND1, MTF2, MTFR1L, MTIF3, MTMR3, MTO1, MTR, MTRFR, MTUS1, MX2, MYBBP1A, MYCBP2, MYL12A, MYO16, MYO9A, MYPOP, N4BP2L2, NAA35, NACA, NAIP, NAP1L4, NARS1, NCDN, NCOR1, NDFIP1, NDFIP2, NDUFA1, NDUFAB1, NDUFAF6, NDUFAF7, NDUFB10, NDUFB2, NDUFB5, NEFH, NEK1, NEK7, NEMF, NIPBL, NLRP14, NOC3L, NOL8, NOP56, NR5A2, NRG1, NRXN3, NSD3, NSMCE3, NSRP1, NSUN3, NTN4, NUDT5, NUP107, NUSAP1, OBI1, OCLN, ODF2L, ODR4, OFD1, OOSP4B, OPA1, OPHN1, OPTN, OR51D1, OR51E1, ORMDL1, OSBP, OVCH2, OXT, PABPC1, PABPN1, PAIP1, PANK3, PARS2, PBRM1, PCM1, PCNT, PDCD5, PDE10A, PDPN, PES1, PEX26, PEX3, PFDN6, PGK1, PGM3, PHAX, PHF20, PHF5A, PHF6, PHKA2, PHLDB2, PHLPP1, PHYH, PIAS2, PIH1D2, PIN1, PITPNB, PKD1L3, PKIG, PKNOX1, PLA2G4F, PLEKHA5, PLEKHF2, PLPP5, PM20D2, PNISR, PNKD, PNN, PNPLA4, PNPLA8, POLB, POLD3, POLR2F, POLR2M, POMP, POMZP3, PON1, PP2D1, PPA1, PPAT, PPIA, PPIG, PPIL4, PPP1R12A, PPP1R12B, PPP1R16A, PPP1R3D, PPP2R2B, PPP2R3A, PPP2R3C, PPRC1, PRDM10, PRDX1, PRIM1, PRKAB1, PRKCG, PRKD1, PRKN, PRKRIP1, PRP4K, PRPF31, PRPF40A, PRPSAP2, PRR11, PRR14L, PRR36, PRRC2C, PSMB1, PSMD1, PSMD10, PSMD3, PSMG2, PSMG4, PSTK, PTPRN2, PTRH2, PTRHD1, PTS, PUM3, RAB10, RAB11A, RAB21, RAB2A, RAB8A, RAD18, RAD23B, RAD50, RAD51AP1, RAD51B, RALBP1, RAMP1, RANBP3, RAP2C, RB1CC1, RBM25, RBM34, RBM41, RBMX, RBX1, RCBTB2, RECQL4, REV1, RFC1, RGPD6, RGS2, RIGI, RLF, RMI2, RNF121, RNF169, RNF181, RNF187, RNF2, RNF20, RNF32, RNF44, RNMT, ROCK1, ROMO1, RP9, RPL15, RPL18, RPL19, RPL35A, RPL37, RPS15A, RPS6KC1, RRP1B, RSF1, RSL1D1, RSL24D1, RTF1, RTF2, RUFY1, RWDD4, SAA1, SACK1E, SAFB2, SAMD4A, SAP30BP, SARNP, SAT1, SCAI, SCAND3, SCAPER, SCGB3A2, SCOC, SCYL2, SDAD1, SDE2, SDHB, SDS, SEC14L6, SEC61G, SEC62, SECISBP2, SELENOK, SELENOS, SERF2, SFXN2, SGCZ, SH2D1A, SH3BP4, SH3GLB1, SH3TC2, SHANK3, SHLD2, SHQ1, SIK2, SIN3A, SLC10A3, SLC12A5, SLC16A5, SLC25A5, SLC30A1, SLC35B3, SLC35D1, SLC66A1, SLC6A14, SLF1, SLIRP, SLU7, SMARCAD1, SMARCD2, SMC2, SMC3, SMC4, SMC5, SMC6, SMCR8, SNAP23, SNAPC4, SNRPE, SNRPG, SNW1, SNX15, SNX18, SNX19, SOAT1, SOCS4, SON, SORCS3, SP140, SP140L, SP6, SPAG7, SPAST, SPATA21, SPATA33, SPCS2, SPTY2D1, SQSTM1, SRBD1, SREK1, SRI, SRPK1, SRPRA, SRRM1, SRSF11, SRSF12, SS18, SSB, SSPN, SSR3, STAG3, STAT2, STRAP, STRIP1, STRN4, STX10, STX6, SUPT6H, SVBP, SYCP2, SYCP3, SYDE2, SYF2, SYNE2, SYNE3, SYPL1, TAB2, TADA2A, TAF1C, TAF3, TARS1, TARS3, TAX1BP1, TBCA, TBXAS1, TCF3, TCF7, TCHP, TCL1B, TDRD1, TENM4, TENT5C, TEPSIN, TERB1, TFAP2A, TFIP11, TGFBR1, TGIF2, THOC2, THRA, THRB, THUMPD3, TIAL1, TIFA, TIGIT, TIMM44, TIMM9, TJP3, TLE1, TLE4, TLL1, TLN2, TLR5, TM2D1, TM2D2, TM2D3, TMC5, TMCC1, TMED2, TMEM106B, TMEM107, TMEM108, TMEM167A, TMEM256, TMEM39A, TMEM9B, TMX2, TNIK, TOB1, TOGARAM1, TOP1, TOP2B, TOR2A, TOR3A, TPR, TPX2, TRADD, TRAF5, TRIM21, TRIM26, TRIM77, TRIP11, TRIP13, TRIP4, TRMT13, TRPC6, TRPM7, TSC22D2, TSEN34, TSLIG3A, TSPAN13, TSTD1, TSTD2, TTC1, TTC39C, TTC4, TTF1, TTI1, TTN, TUBA1C, TUBGCP3, TXNDC12, TXNDC17, UACA, UBAC2, UBAP2, UBE2D1, UBE2D3, UBE2Z, UBE3A, UBN1, UBR5, UBXN4, UCHL3, UFD1, UFL1, UGP2, UHMK1, UHRF1, UMODL1, UMPS, UPF3B, UPK3BL1, UQCRH, USP10, USP16, USP2, USP25, USP34, USP36, USP50, UTP15, UTRN, UTS2B, UXS1, VDAC3, VOPP1, VRTN, WAPL, WARS1, WBP1, WBP11, WDHD1, WDR1, WDR48, WDR70, WRNIP1, WWP2, XPA, XPC, XPO1, XRCC4, XRN2, YAP1, YY2, ZAR1L, ZBTB18, ZC3H13, ZCCHC17, ZCWPW1, ZFHX3, ZGRF1, ZIC1, ZKSCAN5, ZMAT2, ZMYM4, ZMYND8, ZNF182, ZNF234, ZNF292, ZNF326, ZNF337, ZNF385D, ZNF394, ZNF410, ZNF425, ZNF43, ZNF506, ZNF526, ZNF555, ZNF567, ZNF569, ZNF580, ZNF652, ZNF765, ZNF830, ZNF839, ZNF841, ZNF850, ZNF888, ZRANB2, ZRSR2, ZSCAN2, ZSCAN26
Column: ACEL-20-e13360-s008.xlsx-MII-LinkList-top2500_TF-targetGene
Caption: 2018 as potential regulators of the network. When plotting the results (Figure 3a, Table **S6**)  Table S6  Click here for additional data file

Genes (830): ABAT, ABCE1, ABCF1, ABHD17C, ABHD5, ACAD9, ACIN1, ACLY, ACOT13, ACOX3, ACOXL, ACSL4, ADAM19, ADIPOR1, ADO, ADPGK, ADSS2, AFDN, AGO1, AK2, AK9, AKAP9, ALDOA, AMD1, AMMECR1L, ANKH, ANKRD20A1, ANKRD49, ANKRD52, ANP32E, AP1S3, APBB2, AQR, ARFGAP3, ARHGAP10, ARHGAP18, ARHGEF12, ARID4A, ARPC3, ART5, ASH1L, ASPM, ATOX1, ATP5MK, ATP5PF, ATP6V0A1, ATP6V1D, ATRX, AZIN1, B3GALNT2, B3GNT4, B4GALT4, B4GALT6, BAZ1A, BAZ1B, BCAS2, BCAS3, BDH2, BHLHE40, BHMT2, BLTP3A, BMAL1, BMS1, BNC1, BNIP2, BOD1L1, BOLA2, BRCA2, BRCC3, BRIP1, BTG4, BUB3, C12orf75, C13orf42, C15orf40, C15orf61, C1orf146, C3orf52, C5, C5orf58, C5orf63, C6orf136, C8orf76, CA5B, CAPN12, CARS1, CASP6, CASP8AP2, CASTOR1, CCDC126, CCDC171, CCDC18, CCDC186, CCDC25, CCDC3, CCDC59, CCDC66, CCDC73, CCDC77, CCDC88A, CCNB3, CCNG2, CCT4, CD109, CD59, CDC25A, CDC27, CDC42BPA, CDCA2, CDCA4, CDCA7L, CDH1, CDH13, CDK15, CDKL3, CDT1, CELA2B, CELF2, CENPC, CENPE, CENPF, CENPM, CENPP, CEP152, CEP162, CEP83, CEP85L, CEP89, CFAP210, CFAP43, CFAP47, CFAP92, CFTR, CHAC2, CHAF1A, CHCHD6, CHML, CHST10, CIRSR, CKAP2, CKAP5, CKS1B, CKS2, CLIC4, CLIP1, CLOCK, CLSPN, CLUH, CMC2, CNGB3, CNIH4, CNTD1, CNTLN, CNTN1, CNTRL, CNTROB, COG2, COG8, COMMD10, COMMD6, COX6C, COX7B, COX8A, COXFA4, CPEB2, CPVL, CRISPLD1, CRK, CRLS1, CSNK2A1, CTNNB1, CTTNBP2NL, CUL5, CWF19L2, CYB5A, CYP46A1, DBF4, DCAF5, DCTPP1, DDIT4L, DDX10, DDX18, DDX52, DDX60L, DEAF1, DENND10, DENND4C, DET1, DHCR7, DHX9, DLGAP5, DMXL2, DNAAF4, DNAJB2, DNAJC17, DNAJC24, DNAJC7, DNAJC8, DNMT1, DPY19L3, DRC10, DYNC1I2, DYNC2I1, DYNLL1, DZIP3, EBP, ECD, ECT2, EDC3, EEA1, EEF1E1, EFHC1, EIF2AK4, EIF2B1, EIF3A, EIF4E2, EIF4G3, EIF4H, EIF5B, ELOC, ELOVL5, ELP1, EMC2, EMC3, EML4, EML5, ENOX2, EOGT, EOLA2, EPN2, EPS8L1, ERC1, ERGIC2, ERO1B, ESCO1, ESCO2, ESF1, ETFBKMT, EVL, EWSR1, EXO1, EXOC4, FAM111A, FAM193A, FAM228A, FASTKD1, FBXL12, FBXO36, FDFT1, FEM1B, FERRY3, FGD3, FHIP2A, FHIT, FLI1, FLVCR2, FNBP1, FNBP4, FOCAD, FOXP1, FOXQ1, FOXRED2, FRA10AC1, FSAF1, FSIP2, FSTL4, FUNDC1, GABARAPL2, GABPB2, GAD1, GALNT18, GALNT2, GDF9, GGA3, GGACT, GGNBP2, GIGYF2, GMEB1, GNA13, GNL2, GNS, GOLGA4, GPANK1, GPATCH11, GPBP1, GPHN, GRAMD2B, GRPEL2, GTF2A2, GTF2I, GTPBP10, GVQW3, H2BK1, HAL, HAUS3, HAUS5, HAUS7, HECTD2, HECW2, HERC2, HERC6, HERPUD2, HESX1, HJURP, HK2, HMGB1, HMGCLL1, HMMR, HNRNPA2B1, HNRNPA3, HSP90AB1, HSPE1, HTR2A, HUWE1, IFT25, IFT52, IGSF5, IK, IKZF5, IL15RA, ILF3, INCENP, ING3, INSC, INTS10, IP6K2, IPO5, IQCM, IQGAP2, IQUB, IRAG2, IRAK2, IRF1, ISL1, ITGAE, IWS1, JAG1, JARID2, JPT2, KCNH5, KDM1A, KDM4D, KIAA0232, KIAA1549L, KIAA1671, KIF15, KIF18A, KIF20B, KIF23, KIF26B, KIF27, KIF3A, KIF4A, KIF4B, KIF5B, KLC1, KLF16, KLHDC1, KLHL7, KMT2E, KNL1, KNOP1, KTN1, LAMP3, LAMTOR5, LARP1B, LARP7, LARS1, LATS2, LCORL, LIMA1, LMBR1L, LMOD3, LOC102724200, LOC128706666, LONRF2, LPCAT1, LPCAT4, LRP1B, LRRC69, LRRC8D, LSM6, LSM8, LTA4H, LTAP1, LYRM4, LYSET, MAP3K4, MAPK1IP1L, MARK3, MATN2, MBIP, MCF2L2, MCRS1, MCUB, MEN1, METTL18, METTL4, MGME1, MGMT, MGST2, MIA3, MICOS10, MICU1, MICU2, MIMS2, MINDY2, MIPOL1, MIXL1, MPHOSPH8, MRFAP1, MRPL22, MRPL32, MRPS18A, MRPS28, MRS2, MSH3, MT-ATP6, MT-CO2, MT-ND1, MTF2, MTFR1L, MTIF3, MTMR3, MTO1, MTR, MTRFR, MX2, MYBBP1A, MYL12A, MYO16, MYO9A, MYPOP, N4BP2L2, NAA35, NACA, NAIP, NAP1L4, NARS1, NCBP1, NCDN, NCOR1, NDFIP1, NDFIP2, NDUFA1, NDUFAB1, NDUFAF6, NDUFAF7, NDUFB10, NDUFB2, NDUFB6, NEFH, NEK1, NEK7, NEMF, NIPBL, NLRP14, NOC3L, NOL8, NOP56, NR5A2, NRG1, NRXN3, NSD3, NSMCE3, NSUN3, NTN4, NUDT5, NUP107, NUP133, NUSAP1, OBI1, ODF2L, ODR4, OFD1, OOSP4B, OPA1, OPHN1, OPTN, OR51D1, OR51E1, ORMDL1, OSBP, OVCH2, OXT, PABPC1, PABPN1, PANK3, PBRM1, PCM1, PCNT, PDCD5, PDE10A, PDPN, PES1, PFDN6, PGK1, PGM3, PHF20, PHF5A, PHF6, PHLDB2, PHLPP1, PIH1D2, PIN1, PITPNB, PKD1L3, PKIG, PKNOX1, PLEKHA5, PLEKHF2, PLPP5, PNISR, PNKD, PNN, PNPLA4, PNPLA8, POLD3, POLR2F, POLR2M, POMP, POMZP3, PON1, PP2D1, PPA1, PPAT, PPIA, PPIG, PPIL4, PPP1R12A, PPP1R3D, PPP2R3A, PPP2R3C, PPRC1, PRC1, PRDM10, PRDX1, PRIM1, PRIM2, PRKAB1, PRKD1, PRKRIP1, PRPF31, PRPF40A, PRPSAP2, PRR14L, PSMB1, PSMD1, PSMD10, PSMG2, PSTK, PTPRN2, PTRH2, PTS, PUM3, RAB10, RAB11A, RAB21, RAB2A, RAB8A, RAD50, RAD51AP1, RAD51B, RALBP1, RAP2C, RBM25, RBM34, RBM41, RBM8A, RBX1, RECQL, REV1, RFC1, RFLNB, RGPD6, RGS2, RIGI, RLF, RNF121, RNF169, RNF181, RNF187, RNF2, RNF20, RNF32, RNF44, RNMT, ROCK1, ROMO1, RP9, RPL15, RPL18, RPL19, RPL35A, RPL37, RPS15A, RPS6KC1, RRP1B, RSF1, RSL1D1, RSL24D1, RTF2, RUFY1, SAA1, SACK1E, SAMD4A, SAP30BP, SARNP, SAT1, SCAI, SCAND3, SCAPER, SCGB3A2, SCOC, SCYL2, SDAD1, SDE2, SDHB, SDS, SEC14L6, SEC61G, SEC62, SECISBP2, SELENOK, SERF2, SFXN2, SH2D1A, SH3GLB1, SH3TC2, SHANK3, SHLD2, SHQ1, SIK2, SIN3A, SLC12A5, SLC25A5, SLC30A1, SLC35D1, SLF1, SLIRP, SLU7, SMARCAD1, SMC2, SMC3, SMC4, SMC5, SMCR8, SNAP23, SNRPE, SNRPG, SNW1, SNX18, SOAT1, SOCS4, SON, SORCS3, SP140L, SPAST, SPATA33, SPCS2, SPTY2D1, SQSTM1, SRBD1, SREK1, SRI, SRPK1, SRPRA, SRRM1, SRSF11, SRSF12, SS18, SSB, SSPN, SSR3, STAG3, STAT2, STRAP, STRIP1, STX6, SVBP, SYCP2, SYCP3, SYDE2, SYF2, SYNC, SYNE2, SYPL1, TAB2, TADA2A, TAF1C, TARS1, TARS3, TAX1BP1, TBXAS1, TCF3, TCF7, TCHP, TCL1B, TDRD1, TENT5C, TERB1, TFIP11, TGFBR1, TGIF2, THOC2, THRB, THUMPD3, TIAL1, TIFA, TIGIT, TIMM44, TIMM9, TJP3, TLE1, TLL1, TLN2, TLR5, TM2D2, TM2D3, TMC5, TMCC1, TMED2, TMEM106B, TMEM107, TMEM108, TMEM167A, TMEM256, TMEM39A, TMX2, TNIK, TOB1, TOGARAM1, TOP1, TOP2B, TOR2A, TOR3A, TPR, TPX2, TRADD, TRAF5, TRIM21, TRIM77, TRIP11, TRIP13, TRIP4, TRMT13, TRPC6, TRPM7, TSC22D2, TSLIG3A, TSPAN13, TSTD2, TTC1, TTC39C, TTF1, TTI1, TTN, TUBA1C, TUBGCP3, TUSC1, TXNDC12, TXNDC17, UACA, UBAC2, UBAP2, UBE2D3, UBE2Z, UBE3A, UBXN4, UFD1, UGP2, UHMK1, UHRF1, UMODL1, UNC13C, UPF3B, UQCRH, USP10, USP16, USP2, USP25, USP36, USP50, UTP15, UTS2B, UXS1, VDAC3, VOPP1, VRTN, WAPL, WARS1, WDHD1, WDR48, WDR70, WRNIP1, XPA, XPC, XPO1, XRCC4, XRN2, YAP1, ZAR1L, ZBTB18, ZC3H13, ZCWPW1, ZFHX3, ZGRF1, ZIC1, ZKSCAN5, ZMAT2, ZMYM4, ZMYND8, ZNF182, ZNF234, ZNF292, ZNF337, ZNF410, ZNF425, ZNF43, ZNF526, ZNF555, ZNF567, ZNF652, ZNF765, ZNF830, ZNF841, ZRANB2, ZRSR2, ZSCAN2, ZSCAN26
Column: ACEL-20-e13360-s008.xlsx-MII-LinkList-top2500_no-TF-regulatoryGene
Caption: 2018 as potential regulators of the network. When plotting the results (Figure 3a, Table **S6**)  Table S6  Click here for additional data file

Genes (894): ABAT, ABCE1, ABCG5, ABHD17C, ABHD5, ACAD9, ACIN1, ACLY, ACOT13, ACOX3, ACOXL, ACSL4, ADAM19, ADIPOR1, ADO, ADSS2, AFDN, AGO1, AK2, AK9, AKAP9, AKTIP, ALDOA, AMD1, AMMECR1L, ANKH, ANKRD20A1, ANKRD22, ANKRD49, ANKRD52, ANP32E, AP1S3, APBB2, AQR, ARFGAP3, ARFRP1, ARHGAP10, ARHGAP18, ARHGAP5, ARMC10, ARMH3, ART5, ASDURF, ASH1L, ASIC1, ASPM, ATOX1, ATP5MK, ATP5PF, ATP6V0A1, ATP6V1D, ATRX, AZIN1, B3GNT4, B4GALT4, B4GALT6, BAZ1A, BAZ1B, BAZ2B, BCAR1, BCAS2, BCAS3, BDH2, BHLHE40, BHMT2, BLTP3A, BMAL1, BMS1, BNC1, BNIP2, BOD1L1, BOLA2, BRCA2, BRCC3, BRIP1, BTG4, C12orf75, C13orf42, C15orf40, C1S, C1orf146, C3orf52, C5, C5orf58, C5orf63, C6orf136, C8orf76, CA5B, CACNA1C, CAPN12, CARS1, CASP6, CASTOR1, CCDC126, CCDC146, CCDC171, CCDC174, CCDC25, CCDC27, CCDC3, CCDC59, CCDC73, CCDC77, CCDC82, CCDC88A, CCNB3, CCNG2, CCT4, CCT6B, CD109, CD59, CDC25A, CDC27, CDC42BPA, CDCA2, CDCA4, CDCA7L, CDH1, CDH13, CDH2, CDK11B, CDK15, CDKL3, CDT1, CELA2B, CELF2, CENPC, CENPF, CENPM, CENPP, CEP83, CEP85L, CEP89, CETN2, CFAP210, CFAP43, CFAP47, CFAP92, CFTR, CHAC2, CHAF1A, CHCHD6, CHD1L, CHD8, CHML, CHST10, CIRSR, CISD2, CKAP2, CKAP5, CKS1B, CKS2, CLCN5, CLIC4, CLIP1, CLOCK, CLSPN, CLUH, CMC2, CNGB3, CNTD1, CNTLN, CNTN1, CNTRL, CNTROB, COG2, COG8, COL6A3, COMMD10, COMMD6, COPS7B, COQ2, COX16, COX6C, COX7B, COX8A, COXFA4, CPEB2, CPVL, CRISPLD1, CRK, CRLS1, CSNK2A1, CTNNB1, CTNNBL1, CTTNBP2NL, CUL5, CWF19L2, CYB5D2, CYP46A1, DBF4, DCAF5, DCTPP1, DDIT4L, DDX10, DDX18, DDX24, DDX52, DDX60L, DEAF1, DENND10, DENND4C, DET1, DHCR7, DHX8, DHX9, DLGAP5, DMXL2, DNAAF4, DNAJB2, DNAJC17, DNAJC24, DNAJC7, DNAJC8, DNMT1, DPY19L3, DRC10, DYNC1I2, DYNC2I1, DYNLL1, DZIP3, ECD, EDC3, EEA1, EEF1E1, EFHC1, EIF2AK4, EIF2B1, EIF3A, EIF4E2, EIF4G3, EIF4H, EIF5B, ELAC1, ELOC, ELOVL5, ELP1, ELP6, EMC2, EMC3, EML5, ENOX2, EOGT, EOLA2, EPB41L2, EPN2, EPS8L1, ERGIC2, ESCO1, ESCO2, ETFBKMT, ETFDH, ETFRF1, EVL, EWSR1, EXO1, EXOC4, EXT2, FAM111A, FAM193A, FAM228A, FASTKD1, FBXL12, FBXO36, FDFT1, FEM1B, FERRY3, FEZ2, FGD3, FHIP2A, FHIT, FKBP3, FLI1, FLVCR2, FNBP1, FNBP4, FOCAD, FOXP1, FOXQ1, FOXRED2, FRA10AC1, FSAF1, FSIP2, FSTL4, GABARAPL2, GABPB2, GALNT14, GALNT18, GALNT2, GCC2, GDPD4, GDPGP1, GGA3, GGACT, GGNBP2, GIGYF2, GMEB1, GNG5, GNL2, GNS, GOLGA4, GPATCH11, GPBP1, GPBP1L1, GPHN, GRAMD2B, GRPEL2, GTF2A1, GTF2A2, GTF2I, GTPBP10, GVQW3, H2BK1, HAL, HAUS3, HAUS5, HAUS7, HECTD2, HECW2, HERC2, HERC6, HESX1, HJURP, HK2, HMGB1, HMGCLL1, HMMR, HNRNPA2B1, HSP90AB1, HSPE1, HSPH1, HTR2A, HUWE1, IFT25, IFT52, IGSF5, IK, IKZF5, IL15RA, ILF3, INCENP, ING3, INSC, INTS10, IP6K2, IPO5, IQCM, IQGAP2, IRAK2, IRF1, IRF2BPL, ITGAE, IWS1, JARID2, JPT1, JPT2, KCNH5, KCNH8, KDELR3, KDM1A, KDM4D, KIAA0232, KIAA1549L, KIAA1671, KIF18A, KIF20B, KIF23, KIF27, KIF3A, KIF4A, KIF4B, KIF5B, KLC1, KLF16, KLHDC1, KLHL7, KNL1, KNOP1, KRR1, KTN1, LAMP3, LAMTOR5, LARP1B, LARP7, LARS1, LATS2, LCORL, LDB2, LMBR1L, LMOD3, LOC102724200, LOC128706666, LONRF2, LPCAT1, LPCAT4, LRP1B, LRRC69, LRRC8D, LSM6, LSM8, LTA4H, LTAP1, LYRM4, LYSET, MAP3K4, MAPK1IP1L, MAPKAPK2, MARK3, MATN2, MBIP, MCF2L2, MCRS1, MDH1B, MED1, MEN1, METTL18, METTL4, MEX3C, MFAP1, MGME1, MGMT, MGST2, MIA3, MICOS10, MICU1, MICU2, MIMS2, MINDY2, MIPOL1, MIXL1, MORC2, MPHOSPH8, MRFAP1, MRPL22, MRPL32, MRPS18A, MRPS18C, MRPS21, MRPS35, MRS2, MSH5, MT-ATP6, MT-CO2, MT-ND1, MTF2, MTFR1L, MTIF3, MTO1, MTR, MTRFR, MX2, MYBBP1A, MYCBP2, MYL12A, MYO16, MYO9A, MYPOP, N4BP2L2, NAA35, NACA, NAIP, NAP1L4, NCAPG, NCBP1, NCDN, NCOR1, NDFIP1, NDFIP2, NDUFA1, NDUFAF6, NDUFAF7, NDUFB10, NDUFB2, NDUFB6, NEFH, NEK1, NEK7, NEMF, NIPBL, NOC3L, NOL8, NOP56, NR5A2, NRG1, NRXN3, NSD3, NSMCE3, NSRP1, NSUN3, NTN4, NUDT5, NUP107, OBI1, OCLN, ODF2L, ODR4, OFD1, OOSP4B, OPA1, OPHN1, OPTN, OR51D1, OR51E1, ORMDL1, OSBP, OVCH2, OXT, PABPC1, PABPN1, PAIP1, PANK3, PARS2, PBRM1, PCM1, PCNT, PDCD5, PDE10A, PDPN, PES1, PEX26, PEX3, PFDN6, PGM3, PHAX, PHF20, PHF5A, PHKA2, PHLDB2, PHLPP1, PHYH, PIAS2, PIH1D2, PIN1, PITPNB, PKD1L3, PKIG, PKNOX1, PLA2G4F, PLEKHF2, PLPP5, PNKD, PNN, PNPLA4, PNPLA8, POLB, POLD3, POMP, POMZP3, PON1, PP2D1, PPA1, PPAT, PPIA, PPIG, PPIL4, PPP1R12A, PPP1R12B, PPP1R3D, PPP2R2B, PPP2R3A, PPP2R3C, PPRC1, PRC1, PRDX1, PRIM1, PRIM2, PRKAB1, PRKCG, PRKD1, PRKN, PRKRIP1, PRP4K, PRPF31, PRPF40A, PRPSAP2, PRR11, PRR14L, PRRC2C, PSMB1, PSMD1, PSMD10, PSMD3, PSMG2, PSTK, PTPRN2, PTRH2, PTS, PUM3, RAB21, RAB2A, RAB8A, RAD18, RAD23B, RAD51AP1, RALBP1, RAMP1, RANBP3, RB1CC1, RBM34, RBM41, RBM8A, RBMX, RBX1, RCBTB2, RECQL, RECQL4, REV1, RFC1, RFLNB, RGPD6, RIGI, RLF, RMI2, RNF121, RNF169, RNF187, RNF2, RNF20, RNF32, RNF44, RNMT, ROCK1, ROMO1, RP9, RPL15, RPL18, RPL19, RPL35A, RPL37, RPS15A, RRP1B, RSF1, RSL24D1, RTF1, RTF2, RUFY1, RWDD4, SAA1, SACK1E, SAFB2, SAMD4A, SARNP, SAT1, SCAI, SCAND3, SCAPER, SCGB3A2, SCOC, SCYL2, SDAD1, SDE2, SDHB, SDS, SEC14L6, SEC61G, SEC62, SECISBP2, SELENOK, SELENOS, SENP2, SENP7, SERF2, SFXN2, SH2D1A, SH3BP4, SH3GLB1, SH3TC2, SHANK3, SHLD2, SHQ1, SIK2, SIN3A, SLC10A3, SLC12A5, SLC16A5, SLC25A5, SLC30A1, SLC35B3, SLC35D1, SLC66A1, SLC6A14, SLF1, SLIRP, SLU7, SMARCAD1, SMARCD2, SMC2, SMC3, SMC4, SMC5, SMC6, SMCR8, SNAP23, SNAPC4, SNRPG, SNW1, SNX18, SNX19, SOAT1, SOCS4, SON, SORCS3, SP140L, SP6, SPAG7, SPATA33, SPCS2, SPTY2D1, SRBD1, SREK1, SRI, SRPK1, SRPRA, SRRM1, SRSF11, SRSF12, SS18, SSB, SSPN, SSR3, STAG3, STAT2, STRAP, STRIP1, STRN4, STX10, STX6, SVBP, SYCP2, SYCP3, SYDE2, SYF2, SYNC, SYNE2, SYPL1, TADA2A, TAF1C, TARS1, TARS3, TAX1BP1, TBCA, TBXAS1, TCF7, TCHP, TCL1B, TDRD1, TENM4, TENT5C, TEPSIN, TERB1, TFAP2A, TFIP11, TGFBR1, TGIF2, THOC2, THRA, THRB, THUMPD3, TIAL1, TIFA, TIGIT, TIMM44, TIMM9, TJP3, TLE1, TLL1, TLN2, TLR5, TM2D2, TM2D3, TMC5, TMCC1, TMED2, TMEM106B, TMEM107, TMEM108, TMEM256, TMEM39A, TMX2, TNIK, TOB1, TOGARAM1, TOP1, TOP2B, TOR2A, TOR3A, TPR, TPX2, TRADD, TRAF5, TRIM21, TRIM26, TRIM77, TRIP11, TRIP13, TRIP4, TRPC6, TRPM7, TSC22D2, TSEN34, TSLIG3A, TSPAN13, TSTD1, TSTD2, TTC1, TTC4, TTF1, TTI1, TTN, TUBGCP3, TUSC1, TXNDC12, TXNDC17, UACA, UBAC2, UBAP2, UBE2D1, UBE2D3, UBE2Z, UBE3A, UBN1, UBR5, UFD1, UFL1, UGP2, UHRF1, UMODL1, UMPS, UNC13C, UPF3B, UPK3BL1, UQCRH, USP10, USP16, USP2, USP25, USP34, USP36, USP50, UTP15, UTRN, UTS2B, UXS1, VDAC3, VOPP1, VRTN, WAPL, WARS1, WBP1, WBP11, WDHD1, WDR1, WDR48, WDR70, WRNIP1, WWP2, XPA, XPC, XPO1, XRCC4, YAP1, YY2, ZAR1L, ZBTB18, ZFHX3, ZGRF1, ZIC1, ZKSCAN5, ZMAT2, ZMYND8, ZNF182, ZNF234, ZNF326, ZNF337, ZNF385D, ZNF394, ZNF410, ZNF425, ZNF43, ZNF506, ZNF526, ZNF555, ZNF567, ZNF569, ZNF580, ZNF765, ZNF830, ZNF839, ZNF841, ZNF888, ZRANB2, ZRSR2, ZSCAN2, ZSCAN26
Column: ACEL-20-e13360-s008.xlsx-MII-LinkList-top2500_no-TF-targetGene
Caption: 2018 as potential regulators of the network. When plotting the results (Figure 3a, Table **S6**)  Table S6  Click here for additional data file

Paper: PMC8135014 (part 1 of 2)
